Paper: PMC5629547
Gene lists read by software from the paper's tables and supplementary files (Rummagene). Names were converted to human gene symbols, whatever the organism studied; row order is not kept.

Column: 12864_2017_4029_MOESM1_ESM.xlsx-Table_S3-GeneName
Caption: from NCBI [22] and ENCODE [23], and all were paired-end RNA-seq data (Additional file **1**)  RNA-seq data information; Table S2. Characteristics of known circRNAs identified in human adult tissues; Table S3. Characteristics of novel circRNAs identified in human adult tissues; Table S4. Characteristics of 33 candidate circRNAs identified in human adult tissues; Table S5. Characteristics of 33 circRNAs parental gene expression in human adult tissues; Table S6. Characteristics of circRNAs identified in human fetal tissues; Table S7. Characteristics of circRNAs identified in human gland tissues; Table S8. Gene Ontology analysis of biological processes in circRNAs of only in fetal tissues. (XLSX 3123 kb)
Genes (1935): A2M, AAAS, AASDH, AATF, ABCA1, ABCA10, ABCA13, ABCA6, ABCA9, ABCB4, ABCC1, ABCC2, ABCC3, ABCC5, ABCC9, ABCD3, ABCG2, ABHD18, ABI1, ABI3BP, ABLIM1, ABR, ABTB2, ACACA, ACACB, ACAD11, ACAD9, ACADL, ACADM, ACAT1, ACE2, ACMSD, ACO1, ACP6, ACSL1, ACSL3, ACSS2, ACSS3, ACTN4, ACTR1B, ACTR6, ACVR1C, ADAM10, ADAM17, ADAM19, ADAM32, ADAMTS17, ADAMTSL3, ADCY5, ADCY6, ADD3, ADGRD1, ADGRL3, ADGRV1, ADIPOR2, ADSL, AFDN, AFF1, AFG2A, AFM, AFTPH, AGFG2, AGL, AGMAT, AGMO, AGO4, AGPAT5, AGTPBP1, AHCTF1, AHI1, AK9, AKAP10, AKAP13, AKAP6, AKAP9, AKR1D1, AKT1, ALAS1, ALB, ALDH18A1, ALDH1L1, ALDH2, ALDH7A1, ALDH8A1, ALDH9A1, ALDOB, ALG9, ALKBH8, ALMS1, ALPK2, ALS2, AMMECR1L, AMN1, ANAPC1, ANGPT1, ANGPTL4, ANK3, ANKFY1, ANKIB1, ANKRA2, ANKRD1, ANKRD12, ANKRD26, ANKRD28, ANKRD36, ANKRD42, ANKS1B, ANKS3, ANKS6, ANO2, ANO5, ANPEP, ANXA3, ANXA5, ANXA6, AOX1, AP2A1, AP2A2, AP3B1, AP3S2, AP4E1, APC, API5, APOB, APOC1, APOH, APOM, APOOL, APP, AQR, ARAP2, ARB2A, ARF4, ARFGEF1, ARFGEF2, ARFGEF3, ARGLU1, ARHGAP10, ARHGAP12, ARHGAP15, ARHGAP24, ARHGAP26, ARHGAP32, ARHGAP5, ARHGAP6, ARHGAP8, ARHGAP9, ARHGDIB, ARHGEF10, ARHGEF10L, ARHGEF12, ARHGEF3, ARHGEF6, ARHGEF7, ARHGEF9, ARID1A, ARIH1, ARL3, ARMC2, ARMC3, ARMH3, ARMH4, ARSB, ARSG, AS3MT, ASB2, ASB3, ASCC1, ASCC3, ASL, ASPH, ATAD2B, ATE1, ATF1, ATF7IP, ATM, ATOSA, ATP10B, ATP11B, ATP11C, ATP13A3, ATP1A4, ATP2A2, ATP2C1, ATP2C2, ATP4A, ATP4B, ATP6V0A4, ATP7A, ATP7B, ATP8A1, ATP8B1, ATP9B, ATRN, ATRNL1, ATRX, ATXN2, ATXN3, B4GALT6, BARD1, BAZ1B, BAZ2A, BBS9, BCCIP, BCL2L13, BCO2, BDP1, BEND3, BEND6, BIRC6, BKGD, BLNK, BLTP1, BMP2K, BMPER, BMPR2, BPTF, BRCA1, BRD1, BRD10, BRF2, BRWD1, BRWD3, BSG, BTBD10, C11orf58, C19orf18, C1S, C1orf116, C1orf21, C2CD5, C2orf42, C3, C3orf52, C4A, C4B, C4BPA, C4B_2, C5, C6orf136, C7, C8A, C8B, CA5A, CA9, CAB39L, CACHD1, CACNA1C, CACNA2D1, CACNA2D3, CACNB2, CACYBP, CADM1, CADPS2, CALCOCO1, CALCOCO2, CALCRL, CAMK1, CAMK2D, CAMK2G, CAMKK2, CAMSAP2, CAP2, CAPN1, CAPN5, CAPN7, CAPRIN2, CARF, CARMIL1, CAST, CATSPERE, CATSPERT, CBFA2T2, CBL, CBR4, CBX7, CCAR1, CCDC107, CCDC14, CCDC141, CCDC146, CCDC148, CCDC191, CCDC6, CCDC62, CCDC7, CCDC81, CCDC88A, CCDC88C, CCNB1IP1, CCNC, CCSER1, CCSER2, CCT6B, CCT7, CD109, CD151, CD244, CD276, CD2AP, CD38, CD84, CD99L2, CDC123, CDC14A, CDC23, CDC27, CDC37L1, CDC42BPA, CDC45, CDC73, CDH13, CDH23, CDIN1, CDK13, CDK18, CDK5RAP1, CDK5RAP2, CDNF, CDV3, CELF1, CELF2, CELSR1, CEMIP2, CENPC, CENPQ, CEP104, CEP112, CEP128, CEP162, CEP164, CEP192, CEP290, CEP295, CEP350, CEP70, CEP95, CERCAM, CERKL, CERS5, CERT1, CES1, CFAP52, CFH, CFTR, CGNL1, CHD1, CHD2, CHD9, CHFR, CHGA, CILK1, CKAP5, CKB, CKM, CLCN2, CLCN7, CLDN10, CLEC10A, CLIC1, CLIP1, CLK1, CLSTN2, CLTA, CLTC, CMYA5, CNKSR2, CNN3, CNOT10, CNOT11, CNTLN, COBLL1, COG7, COL12A1, COL15A1, COL18A1, COL1A1, COL1A2, COL3A1, COL4A2, COL4A6, COL6A2, COMMD1, COPB1, COPG2, COPS2, COQ8B, CP, CPEB3, CPED1, CPLANE1, CPNE3, CPPED1, CPS1, CPSF6, CPT1A, CR1, CREBBP, CREBRF, CREG1, CREM, CRLF3, CRYL1, CRYM, CSGALNACT1, CSGALNACT2, CSPP1, CSTF3, CTNNA1, CTNND1, CUBN, CUEDC2, CUL2, CUL5, CUL7, CUX1, CUX2, CWC22, CWF19L2, CYP20A1, CYP21A2, CYP2C18, CYP2C19, CYP2C8, CYP2J2, CYTH4, DACH1, DAO, DAPK2, DCAF12, DCAF6, DCBLD1, DCLRE1C, DCUN1D4, DDB1, DDX6, DECR1, DEGS1, DEK, DENND1A, DENND3, DENND4A, DENND4C, DENND5B, DENND6A, DEPTOR, DES, DGKA, DGKB, DGKD, DGKQ, DHTKD1, DHX16, DHX33, DIDO1, DIP2B, DIP2C, DIPK2A, DIS3, DLG1, DLG5, DMBT1, DMD, DMGDH, DMXL1, DNAAF11, DNAAF4, DNAAF9, DNAH1, DNAH14, DNAH5, DNAH6, DNAH7, DNAH9, DNAI4, DNAJC13, DNAJC16, DNAJC3, DNHD1, DNM2, DNMBP, DOCK11, DOCK3, DOCK5, DOCK6, DOCK7, DOCK8, DOCK9, DOK6, DOT1L, DPEP2, DPF3, DPH6, DPP7, DPP8, DPP9, DPY19L1, DPYD, DPYS, DRC1, DRC11, DRICH1, DST, DTNA, DUSP16, DYNC1H1, DYNC1I1, DYNC1LI1, DYNC2H1, DYNC2LI1, DYNLRB1, DYSF, DZIP1, ECHS1, ECI2, ECPAS, ECSIT, EDEM3, EDNRB, EEA1, EEF1A1, EEF2, EEFSEC, EFCAB13, EFEMP1, EFR3A, EGF, EHHADH, EIF2A, EIF2AK3, EIF3M, EIF4E3, EIF4ENIF1, EIF4G1, EIF4G3, ELAPOR1, ELF1, ELF2, ELMOD3, ELN, ELOA, ELP1, EMC2, EMC3, EML1, EML4, ENAH, ENPP1, ENPP3, ENTPD1, ENTPD4, EP300, EPAS1, EPB41, EPB41L4A, EPB41L4B, EPB41L5, EPCAM, EPHA4, EPHA6, EPN1, EPS15, EPSTI1, ERAP1, ERBB4, ERBIN, ERC1, ERCC6, ERICH1, ERLIN1, ERMP1, ERO1A, ERO1B, ESRP1, ESRRG, ETNPPL, ETS2, EXD3, EXOC1, EXOC6B, EXT1, EZH1, EZR, F13A1, F2, F5, FADS2, FAF2, FAM110B, FAM114A2, FAM120B, FAM135A, FAM13B, FAM149A, FAM153A, FAM171A1, FAM171B, FAM193A, FAM199X, FAM227B, FANK1, FARP1, FARP2, FARSB, FBLN2, FBN1, FBN2, FBXL13, FBXL2, FBXL4, FBXL5, FBXO24, FBXO25, FCGBP, FCHSD2, FCN3, FDFT1, FER, FERMT2, FGD4, FGD6, FGFR2, FGG, FGGY, FHL1, FHOD3, FILIP1, FIP1L1, FKBP3, FLNB, FLT1, FMNL1, FMNL2, FMO2, FMR1, FN1, FNBP1, FNDC3B, FNIP2, FNTA, FOXJ3, FOXN3, FOXP1, FPGT-TNNI3K, FRA10AC1, FRK, FRMD3, FRMD4B, FSD2, FSIP2, FUCA2, FUT8, FXR1, FYN, G2E3, GAB1, GAB3, GABPB2, GABRB2, GAD1, GALK2, GALNT18, GALNT7, GANAB, GAPVD1, GARIN5A, GAS2, GAS7, GATA4, GATAD2B, GATM, GBA3, GCC2, GDA, GEMIN5, GFM2, GHR, GINM1, GLCCI1, GLG1, GLIS2, GLS2, GLT8D2, GMFG, GMPS, GNAI3, GNAO1, GNAS, GNPTAB, GNS, GOLGA3, GOLGA4, GOLGA5, GOLGB1, GOLIM4, GON4L, GPALPP1, GPATCH4, GPD1L, GPHN, GPI, GPLD1, GPR107, GRAMD2B, GRAMD4, GRB10, GRHPR, GRM8, GSAP, GSDMB, GSN, GTF2A1L, GTF2H1, GTF2IRD2B, GTF3C1, GUCY1A1, GUCY1B1, GYG2, GYS1, HADHB, HAGH, HAL, HAUS2, HCLS1, HDAC4, HDAC9, HEATR5A, HEATR5B, HECTD1, HECTD4, HECW1, HECW2, HELZ, HERC1, HERC4, HEXA, HFM1, HIF3A, HIP1, HMBOX1, HMCN1, HMG20A, HMGCLL1, HMGCS2, HNRNPA1L2, HNRNPA2B1, HNRNPC, HNRNPD, HNRNPLL, HNRNPM, HOMER1, HOOK1, HOOK3, HORMAD2, HP, HPD, HPR, HPS3, HSD17B12, HSD17B4, HSDL2, HSPA4, HSPG2, HTR4, HTRA1, HTT, HUS1, HUWE1, HYDIN, IBTK, ICA1, ICA1L, IDE, IDH2, IFT122, IFT172, IFT38, IGF2R, IGFBP7, IL13RA1, IL17RB, IL27RA, IL33, IL6ST, ILF2, ILF3, ILRUN, INO80, INO80D, INPP4A, INPP5B, INPP5K, INSC, INSR, INTS10, INTS2, INTS3, INTS4, INTS6L, INTS8, INTS9, INVS, IPO8, IPO9, IQCE, IQGAP1, IQGAP2, IRAK4, ISM1, ITCH, ITGA1, ITGA6, ITGA7, ITGA8, ITGA9, ITGAE, ITGAL, ITGB5, ITGB8, ITIH1, ITIH2, ITM2B, ITPR2, ITPRID2, ITSN2, JAG1, JAK1, JAK2, JAZF1, JHY, JMJD1C, JUP, KALRN, KAT6A, KAT6B, KAT8, KATNA1, KATNAL2, KCNN2, KCNQ1, KDM1A, KDM1B, KDM4C, KDM5D, KDM7A, KIAA1217, KIDINS220, KIF13A, KIF13B, KIF16B, KIF1B, KIF1C, KIF24, KIF5B, KIFAP3, KITLG, KL, KLHL15, KLHL2, KLHL24, KLHL7, KMT2A, KMT2C, KMT5B, KNG1, KPNA3, KPNA5, KPNB1, KREMEN1, KRIT1, KRT19, KTN1, L3MBTL4, LACTB, LAMA2, LAMC1, LARP1B, LARP4, LARP4B, LBP, LCAT, LCLAT1, LCMT1, LDHA, LEF1, LEMD3, LENG8, LGALS4, LGR6, LIFR, LIPF, LMAN2, LMBR1, LMBRD1, LMLN, LMO7, LMTK1, LMTK2, LNX1, LONP1, LONP2, LPA, LPCAT3, LPL, LRBA, LRCH1, LRIF1, LRIG1, LRMDA, LRP1, LRP2, LRP4, LRP5, LRPPRC, LRR1, LRRC28, LRRC37A2, LRRC39, LRRFIP1, LRRK2, LTBP1, LUC7L2, LYST, LYZ, MACF1, MACROD1, MACROH2A2, MAD1L1, MAGI1, MAGI2, MAGI3, MAML3, MAN1A2, MAN2A1, MAN2B1, MANBA, MAP3K13, MAP3K2, MAP3K4, MAP3K5, MAP4, MAP4K4, MAP4K5, MAP7, MAP7D1, MAP7D3, MAPDA, MAPT, MARK2, MASP2, MAST2, MAST3, MAST4, MASTL, MAZ, MBD5, MBNL3, MBP, MBTD1, MBTPS1, MCM3AP, MCTP2, MCUR1, MDGA1, MDH1, MDN1, ME2, MECOM, MED13, MED13L, MED17, MED25, MEF2A, MEF2C, METRNL, METTL14, METTL25, MFN1, MFSD11, MFSD2A, MGA, MGAT4A, MGST2, MIB1, MICAL3, MICU1, MIER1, MIGA1, MIPOL1, MITF, MKLN1, MLH3, MLIP, MLYCD, MMP23B, MNT, MOB1A, MOB1B, MOB3A, MOCOS, MON2, MORC2, MORC3, MORN2, MOV10L1, MPDZ, MPP7, MPPED2, MROH9, MRPL14, MRPL22, MRPL23, MSH3, MSN, MSRA, MTCH2, MTCL1, MTCL2, MTFMT, MTG1, MTM1, MTMR1, MTMR10, MTO1, MTR, MTSS1, MTUS1, MUC16, MUC6, MYBBP1A, MYBPC3, MYCBP2, MYH10, MYH11, MYH7, MYH9, MYL2, MYO10, MYO16, MYO18B, MYO1E, MYO1F, MYO3B, MYO5B, MYO6, MYO7A, MYO7B, MYO9A, MYOM1, MYOM2, MYPN, MYRF, MYRIP, MYSM1, N4BP2L2, NAA15, NADK2, NAP1L4, NAPEPLD, NARS1, NASP, NAT10, NAV3, NBAS, NBEA, NBEAL1, NCBP1, NCF1, NCOA2, NCOA4, NCOA6, NCOR1, NCOR2, NDUFA1, NDUFA13, NDUFS1, NDUFS4, NDUFS6, NEB, NEBL, NECTIN3, NEDD4L, NEK1, NEK7, NELFCD, NEMF, NEXN, NF1, NFATC2, NFATC3, NFIB, NFKB1, NFXL1, NFYB, NHLRC2, NIBAN1, NID1, NINL, NIPSNAP3A, NMI, NMT1, NNT, NOMO1, NONO, NOP53, NOP58, NOS1AP, NOTCH2, NOX1, NOX4, NPAS3, NPAT, NPEPPS, NPHP3, NPHP4, NPNT, NR1D2, NR1H3, NR1H4, NR1I3, NR3C2, NRAP, NRBP1, NRBP2, NRDC, NRG1, NSD1, NSD2, NSMCE2, NSUN6, NTRK2, NUAK1, NUCB1, NUFIP2, NUP133, NUP153, NUP188, NUP85, NUTF2, NVL, OBSCN, OCLN, OCRL, ODAD2, ODF2, ODR4, OLFML2A, OPA1, OPHN1, OPTN, ORC2, ORC3, ORM1, ORM2, OS9, OTUD5, OTUD7B, OXCT1, P2RX4, PACSIN3, PAFAH1B1, PAFAH1B2, PAH, PAK1, PAM, PANK3, PAPSS1, PARD3, PARD3B, PARK7, PARN, PARP14, PARP8, PARP9, PARVA, PATJ, PBLD, PBX1, PCCA, PCCB, PCM1, PCMTD1, PCSK6, PCYT1A, PDAP1, PDCD4, PDCD6IP, PDE10A, PDE1A, PDE1C, PDE3B, PDE8A, PDIA3, PDIA5, PDILT, PDK1, PDK4, PDLIM1, PDLIM3, PDLIM5, PDPK1, PDS5A, PDZD2, PDZD8, PECR, PEX1, PEX3, PFKFB1, PGA3, PGA4, PGA5, PGC, PGD, PGM5, PHACTR1, PHACTR2, PHACTR3, PHACTR4, PHAX, PHF14, PHF20, PHF21A, PHF8, PHGDH, PHLDB2, PHLPP1, PHRF1, PHYHD1, PIAS1, PICALM, PIGH, PIGN, PIGR, PIK3C2G, PIK3CA, PIK3R1, PIK3R2, PIK3R4, PITPNA, PITPNB, PITPNC1, PIWIL4, PKD1L1, PKD2, PKHD1, PKHD1L1, PKN2, PKP4, PLCB1, PLCB4, PLD1, PLEKHA1, PLEKHA5, PLEKHA6, PLEKHH2, PLG, PLOD2, PLXNA1, PLXNA2, PLXNA4, PLXNC1, PLXND1, PMS1, PNN, PNPT1, POC1B, POLA1, POLI, POLR2A, POLR2H, POLR3A, POLR3B, POLR3GL, PPA2, PPARA, PPARG, PPDPF, PPFIA1, PPFIBP2, PPIH, PPP1R12B, PPP1R12C, PPP1R13B, PPP1R7, PPP1R9A, PPP2R5B, PPP2R5C, PPP2R5E, PPP3CB, PPP6R3, PRCP, PRDM15, PREX1, PRICKLE2, PRIMPOL, PRKAA1, PRKAG2, PRKCE, PRKCI, PRKCZ, PRKD1, PRKDC, PRKG1, PRLR, PROSER2, PROX1, PRPF6, PRPSAP1, PRPSAP2, PRR14L, PRRG2, PSAP, PSD3, PSMA2, PSMA3, PSMC6, PSMD13, PSMD6, PSME4, PSTPIP2, PTCD3, PTEN, PTGR1, PTGR2, PTK2, PTK2B, PTPN12, PTPN22, PTPN4, PTPRA, PTPRB, PTPRG, PTPRJ, PTPRM, PTPRS, PTPRU, PUM2, PUM3, PUS7, PXK, PXYLP1, PYGB, PYGL, PZP, QKI, QRICH2, QTMAN, QTRT1, R3HDM2, RAB13, RAB1A, RAB27B, RAB36, RAB3D, RAB3IP, RAB5B, RAB6A, RABEP1, RABGAP1, RABGAP1L, RAD17, RAI14, RALGAPA1, RALGAPA2, RALGDS, RALGPS1, RANBP17, RANBP3, RANBP9, RAP1A, RAPGEF2, RAPGEF4, RAPGEF5, RAPH1, RASA3, RASGRP3, RASSF6, RBFOX1, RBL2, RBM27, RBM3, RBM39, RBM5, RBM6, RBPMS, RCAN2, RCBTB2, RCOR3, REPS1, REPS2, RERE, REXO4, RFC1, RGCC, RGPD2, RGS22, RGS3, RHOBTB3, RHOT1, RICTOR, RIF1, RIMS1, RIMS2, RING1, RIOK1, RLF, RMC1, RMDN1, RMND5A, RNF125, RNF144B, RNF168, RNF170, RNF180, RNF213, RNF214, RNF216, RNGTT, ROBO1, ROCK1, RORC, RPA1, RPAP2, RPL37A, RPS21, RPS6KA2, RPS6KA5, RPS6KA6, RRAGB, RREB1, RRP12, RRP1B, RSBN1L, RSRC2, RTN1, RTTN, RUFY1, RUFY2, RUNX1T1, RYR2, RYR3, SAFB, SAFB2, SAMD4A, SAMHD1, SANBR, SAR1A, SAT1, SATB1, SATB2, SBDS, SBNO1, SCAF11, SCAF8, SCAMP1, SCAPER, SCARA5, SCFD1, SCIN, SCN7A, SCN8A, SCP2, SCYL2, SDHA, SDHB, SDK1, SEC16A, SEC22A, SEC23B, SEC24B, SEC62, SEL1L3, SELENOH, SEMA3D, SENP2, SENP6, SERINC3, SERINC5, SERPINA1, SERPINB1, SERPINC1, SERPING1, SESTD1, SETBP1, SETD2, SETDB2, SF3B2, SFMBT1, SFTPA1, SGCE, SGF29, SGK3, SGPL1, SGSM2, SGTA, SH2D4A, SH3D19, SH3GLB1, SH3RF2, SH3YL1, SHANK2, SHC2, SHMT1, SHTN1, SIK3, SIL1, SIPA1L2, SIRPB1, SIRT5, SKAP1, SKAP2, SKIL, SKOR1, SLAIN1, SLAIN2, SLC10A1, SLC10A7, SLC12A3, SLC12A6, SLC12A8, SLC16A10, SLC16A9, SLC17A8, SLC1A1, SLC20A1, SLC20A2, SLC23A2, SLC25A13, SLC25A20, SLC25A24, SLC25A30, SLC25A33, SLC26A3, SLC26A7, SLC28A1, SLC2A12, SLC30A5, SLC30A6, SLC30A7, SLC34A1, SLC35A3, SLC35F5, SLC38A6, SLC38A9, SLC41A2, SLC47A1, SLC4A4, SLC5A11, SLC5A8, SLC6A7, SLC71A1, SLC8A1, SLC9A2, SLC9A4, SLC9A7, SLCO1B1, SLF1, SLIT2, SLMAP, SMAD2, SMAP1, SMARCA2, SMARCA5, SMARCAD1, SMARCC1, SMARCC2, SMC1A, SMC4, SMC5, SMC6, SMCHD1, SMG5, SMOC2, SMS, SMTN, SMYD4, SND1, SNTG2, SNX13, SNX27, SNX29, SNX7, SOAT1, SOBP, SOD1, SOD2, SORBS1, SORBS2, SORL1, SORT1, SOS1, SOS2, SOX5, SOX6, SPAG1, SPAG9, SPAST, SPATA22, SPATA6, SPECC1, SPG11, SPHKAP, SPINK1, SPIRE1, SPOCK2, SPP1, SPPL2A, SPTAN1, SQOR, SRBD1, SRCAP, SRFBP1, SRP54, SRP72, SRRM1, SRSF11, SRSF4, SSH2, SSX2IP, ST18, ST3GAL3, ST7L, ST8SIA6, STAG1, STAG2, STAM2, STARD3NL, STARD9, STAT3, STAT6, STAU2, STIM2, STK24, STK3, STK33, STK38, STK39, STOM, STON1-GTF2A1L, STPG1, STRN3, STX12, STX3, STXBP4, STYXL1, SUCO, SULF1, SUPT20H, SUPT3H, SUSD1, SV2B, SVIL, SYF2, SYNE2, SYTL3, TAB2, TACO1, TACR3, TAF1, TAF5, TAF9, TAMM41, TANGO6, TAOK2, TASOR2, TASP1, TAX1BP1, TBC1D1, TBC1D12, TBC1D14, TBC1D19, TBC1D23, TBC1D30, TBC1D4, TBCE, TBCK, TC2N, TCEA3, TCF4, TCTN1, TDRD3, TEAD1, TECRL, TEK, TENT2, TERF2, TESK2, TET1, TEX10, TEX2, TF, TFAM, TGFB2, TGFBR2, TGFBRAP1, THADA, THNSL2, THRB, THUMPD3, TIMD4, TJP1, TJP3, TLE5, TLK1, TLL1, TLN1, TLR5, TM7SF3, TM9SF3, TMBIM6, TMC5, TMEM116, TMEM131, TMEM176B, TMEM181, TMEM192, TMEM245, TMEM260, TMEM62, TMEM63A, TMEM67, TMEM71, TMLHE, TMPRSS2, TNFSF12-TNFSF13, TNKS2, TNNT2, TNRC6B, TNS1, TNS3, TOGARAM1, TOM1L2, TOP1, TOP6BL, TOPBP1, TOR1AIP1, TP53I11, TPM1, TPM2, TRA2A, TRAK1, TRAPPC11, TRAPPC6B, TRHDE, TRIM24, TRIM28, TRIP12, TRIP4, TRMT10B, TRMU, TRNT1, TRPC1, TRPM3, TRPM6, TRPM7, TRPV1, TRRAP, TRUB2, TSGA10, TSHZ2, TSLIG1, TSLIG2, TSPAN1, TSPAN12, TSPAN15, TTC28, TTC3, TTC38, TTC39B, TTC7A, TTC7B, TTF1, TTL, TTLL1, TTLL7, TTN, TUB, TUBGCP4, TUBGCP5, TUT4, TUT7, TXNDC12, TXNDC16, TYW1B, UBA7, UBAC2, UBAP2, UBAP2L, UBC, UBE2J1, UBE2K, UBE3A, UBE3B, UBE3C, UBE4B, UBLCP1, UBN2, UBR2, UBR4, UBR5, UBXN2B, UBXN4, UBXN7, UGGT2, UGP2, UHRF2, ULK2, UMPS, UNC119B, UNC13B, UNKL, UPB1, USH2A, USP13, USP15, USP21, USP25, USP28, USP3, USP33, USP34, USP4, USP48, USP49, USP53, USP6NL, USP8, USP9X, UTP4, UTRN, UTY, UXS1, VAV3, VEZT, VIPR2, VPS13A, VPS13B, VPS13C, VPS13D, VPS35L, VPS37A, VPS41, VPS45, VPS50, VPS72, VPS8, VRK2, VTA1, VTN, VWA8, WAPL, WASHC5, WDPCP, WDR1, WDR11, WDR12, WDR41, WDR43, WDR44, WDR47, WDR49, WDR59, WDR7, WDR70, WDR72, WNT4, WRN, WWC2, WWC3, WWP1, XKR9, XPNPEP3, XPO1, XPO4, XPO5, XPO7, XRRA1, XYLT1, YEATS2, YTHDC2, YY1, YY1AP1, ZBBX, ZBTB1, ZBTB10, ZBTB11, ZBTB16, ZC3H13, ZC3H14, ZC3H18, ZC3H4, ZC3H6, ZCCHC17, ZCCHC2, ZCCHC8, ZCRB1, ZCWPW2, ZDHHC17, ZDHHC21, ZDHHC5, ZEB2, ZER1, ZFAND4, ZFR, ZFYVE21, ZKSCAN3, ZMIZ1, ZMYM2, ZMYM4, ZMYND11, ZMYND8, ZNF148, ZNF254, ZNF292, ZNF331, ZNF362, ZNF407, ZNF410, ZNF420, ZNF426, ZNF451, ZNF483, ZNF544, ZNF618, ZNF638, ZNF644, ZNF684, ZNF79, ZNF84, ZNF875, ZRANB2, ZRANB3, ZYG11A, ZZEF1, ZZZ3

Column: 12864_2017_4029_MOESM1_ESM.xlsx-Table_S4-GeneName; 12864_2017_4029_MOESM1_ESM.xlsx-Table_S5-GeneName
Genes (32): AFF1, ANKRD12, ASXL1, BPTF, CAMSAP1, CORO1C, ECPAS, EPB41L5, ESYT2, FAM13B, FANCL, GSE1, HIPK3, MAN1A2, MGA, NDUFA10, PHC3, PLPBP, RAB3IP, RELL1, RHBDD1, SDF4, SHOC2, SLC8A1, SMARCA5, TNFRSF21, UBAP2, UBXN7, YPEL2, ZBTB20, ZFAND6, ZKSCAN1
